Source: Rummagene, which extracts columns of genes from supplementary tables. Genes are given as human symbols even where the study used another organism, and not in the table's order.

Genes (6): ADRB1, ADRB2, AGTR1, CHRM1, CHRM4, EDNRA
Column: biomolecules-12-00776.nxml--Characteristic
Caption: 0.023 in comparison to SBI patients who did not report depression (Figure 4 and **Table 4**)  DepressionA1ARA2ARB1ARB2ARM1RM2RM3RM4RM5RAT1RETAR

Paper: PMC9221347
